Paper: PMC12622580
Source: Rummagene, which extracts columns of genes from supplementary tables. Genes are given as human symbols even where the study used another organism, and not in the table's order.

Column: medi-104-e45953-s002.xlsx-Supplementary_Table_S3-Table_S3_Metascape_website_enrichment_summary_results; medi-104-e45953-s002.xlsx-Supplementary_Table_S3-Unnamed_6; medi-104-e45953-s002.xlsx-Supplementary_Table_S6-Table_S6_Summary_results_of_SMR_HEIDI_analysis_and_eQTL_analysis; medi-104-e45953-s002.xlsx-Supplementary_Table_S6-Unnamed_1
Genes (61): LRRC31 IRF5 STAT1 TNPO3 DOT1L PLIN2 ACP2 ZPBP2 RAPSN FBXL20 PDHB PXK ARID5B LRRC34 KANSL1 POGLUT3 DNAJC16 RASIP1 DDB2 ACTRT3 C11orf65 ORMDL3 MYBPC3 ENTPD3 NR1H3 AKT1 MYNN MADD PIGR BANK1 CNEP1R1 WDFY4 SKP1 GSDMB CELA2B MAMSTR MTF2 SPPL2C MAPT TERT ERBB2 EIF1B HP CLEC16A TCF7 LRRIQ4 TNIP1 DPF3 SMG7 CRHR1 STH SSPN PNMT NAB1 NCF2 HEATR3 ERBB3 PGAP3 CASP9 HAUS6 FUT2
